Source: Rummagene, which extracts columns of genes from supplementary tables. Genes are given as human symbols even where the study used another organism, and not in the table's order.

Genes (472): POLE2 APEX1 SSRP1 COPS8 RAD54B TDP1 POLR2I SMARCA5 FANCF UBE2V2 MSH6 MPG UBE2F TFPT EYA3 RAD51C SUMO1 XRCC4 EYA1 USP10 RHNO1 ATM FANCG GTF2H2C POLD2 LIG1 RPA1 RBM14 CCNO UBE2A HUWE1 ESCO2 FEN1 PRKDC UBE2T APBB1 REC8 FANCA RNF8 TRIP13 INO80C ENDOV ERCC6 UBE2L6 BABAM2 TRIM28 RECQL4 YY1 APEX2 UPF1 XAB2 HMGA1 FANCC CDK9 POLM CHEK1 KAT5 MARF1 ERCC6L2 FANCB APTX UBB TRRAP BTG2 UBC INO80B TOPBP1 HMGB2 ATRIP SMC5 SWSAP1 MEN1 HLTF SUMO2 POLR2G INIP CETN2 DNA2 POLR2F BAZ1B EPC2 MC1R H4C16 SUPT16H EYA4 ERCC3 RFWD3 GADD45A RAD17 VCP NSMCE1 RAD21L1 HMGB1 SPIDR RPA2 SMARCB1 ALKBH2 USP28 PSME4 ACTR8 FBH1 NPLOC4 FAAP100 USP7 POLE CDK1 POLD1 CUL4B RAD9A SEM1 NSMCE3 DMC1 H4C12 MTA1 WRNIP1 POLR2L WDR33 ZNF830 BABAM1 MCRS1 POLQ ERCC2 UBE2W NSMCE4A RCHY1 HINFP H4C15 H4C8 PNKP PAXIP1 TP53BP1 BCCIP SWI5 WRN JMY SMUG1 HERC2 RAD21 USP45 TAOK3 ISG15 XRCC6 NBN PRPF19 HUS1 USP43 EEPD1 SMC1A ZBTB32 GEN1 ZFYVE26 WDR48 POLR2H COPS4 RPS3 ASCC3 ATR EME2 KDM2A MSH5 BRIP1 SMC3 COPS6 KIN SLF1 RMI2 UBE2I ATP23 MAD2L2 RPS27A UIMC1 CHAF1B EID3 UBE2NL RPA3 BRCC3 UCHL5 TENT4A MGMT PARP1 POLR2J SLF2 HSPA1A H4C9 CINP CEP164 PCNA CENPS NEIL1 BARD1 XRCC1 RAD23A GINS2 ASCC1 UBR5 RAD54L PARP4 TP53 FOXM1 SIRT6 MORF4L2 TNP1 MLH3 BOD1L1 SFPQ UFD1 TREX2 UVSSA PARPBP INTS3 GGN INO80E TONSL REV1 PRIMPOL NEIL2 BRCA2 CIB1 CLSPN RPS27L MCM9 ERCC8 CDCA5 RECQL OTUB1 PALB2 RFC5 RAD51 RAD52 SETX CCNH SLX1A RTEL1 DDB1 GPS1 ASF1A NUDT1 KIF22 SMG1 MUS81 PARP2 RIF1 MMS22L RNASEH2A KDM4D H2AX MSH3 PARP3 SYCP1 APLF RAD51B SFR1 PIAS4 CSNK1D RAD51D TAOK1 CDC14B FANCM SHPRH POLD4 NCOA6 PMS2 MORF4L1 POLA1 EXO1 KASH5 CUL4A CENPX NEIL3 RBX1 RUVBL2 CHD1L EYA2 SETD2 GTF2H1 CDC7 TCEA1 ZBTB1 HMGN1 INO80D DCLRE1C MUTYH MCM8 COPS3 BACH1 GTF2H2 HMGA2 NFRKB SETMAR EXO5 TICRR DDX1 POLB DCLRE1B POLD3 TDP2 POLR2K PAGR1 RAD18 UBE2U ACTL6A PARP9 PSMD14 STUB1 RAD51AP1 H4C3 RAD50 NTHL1 H2AC25 FANCD2 PMS1 CDKN2D NABP2 EME1 UBE2N H4C5 MEIOB TOP3A UVRAG POLG NABP1 RECQL5 GTF2H5 LIG3 UBA52 POLN CDK7 POLR2C DTL POLL USP1 INO80 MSH4 RAD23B SLX4 ACTR5 MNAT1 NSMCE2 COPS7A NONO CDC45 PPIE ASCC2 DMAP1 FAAP20 POLK PPP5C GTF2H4 H4C1 POLI XPC MRE11 CDK2 RMI1 CSNK1E RFC1 H4C6 FAN1 H4C2 PTTG1 ATXN3 UBE2D3 RPA4 H4C13 ZRANB3 MGME1 RFC4 FANCL MTOR MBD4 SPRTN POLR2B AQR ERCC4 ISY1 DCLRE1A COPS7B XRCC5 FZR1 SUMO3 ASTE1 GTF2H3 TRIP12 REV3L FANCE H3-4 RNF168 XRCC3 UBE2B ABL1 CDC5L RUVBL1 IGHMBP2 POLR2D FTO CHEK2 ERCC1 POLH RRM2B FBXO6 TEX15 BLM POLR2E EXD2 FANCI FAAP24 UNG MSH2 RNF138 SLC30A9 PCLAF H4C4 SMC6 RFC3 SIRT1 CRY2 HUS1B UBE2V1 ALKBH3 TP73 H4C14 AP5Z1 XPA LIG4 ATRX RFC2 RBBP8 MLH1 AP5S1 EP300 PWWP3A PIF1 POLG2 POLR2A XRCC2 ALKBH1 RAD1 UBA7 DTX3L RNF111 CHRNA4 ZSWIM7 OGG1 EMSY COPS5 H4C11 TRIM25 TREX1 SPATA22 PRMT6 SMARCAD1 MDC1 TTC5 COPS2 NPM1 USP47 TDG UHRF1 CHAF1A SLX1B TEX12 NSD2 NHEJ1 HELQ RAD9B USP3 GINS4 ERCC5 BRCA1 MMS19 DDB2 RPAIN
Column: jci-132-154229-s015.xlsx-Table_5-Table_5_Analysis_of_differential_expression_DNA_repair_GO_in_human_patients
Caption: Supplemental tables 1, 2, 5, 6, 7, 8, 10 and 11

Paper: PMC9663161
